Paper: PMC7849163
Source: Rummagene, which extracts columns of genes from supplementary tables. Genes are given as human symbols even where the study used another organism, and not in the table's order.

Column: CPR-54-e12976-s001.docx-2-Table_S3_oligonucleotide_primers_used_for_qPCR_1
Caption: from Santa Cruz Biotechnology (sc‐202691). Phalloidin was purchased from Sigma (P5282). miR‐16a mimics/inhibitors/NC and siYAP/LAT**S1**  Figure S1‐S5  Click here for additional data file
Genes (10): ANKRD1 CCN2 GAPDH IGFBP1 IL10 IL6 LIF PRL VEGFA YAP1
